Paper: PMC12179318
Source: Rummagene, which extracts columns of genes from supplementary tables. Genes are given as human symbols even where the study used another organism, and not in the table's order.

Column: 41420_2025_Article_2558.nxml-Table_2-Target
Genes (37): PMAIP1 TLR4 STAT1 PRDX3 AIM2 ATF3 ECH1 MAP3K5 NAAA ATF4 ROS1 SIRT1 SGMS1 ALDH1B1 GSDMD FTO GPX4 SLC5A2 EFHD2 TFEB MLKL CASP6 NLRP3 IRF1 BMP4 RIPK3 FNDC4 MCU BLOC1S1 TRIM59 FDX1 MARCHF3 IGFBP7 MARCHF7 UCP1 ACSL4 RIPK1
